Paper: PMC9132661
Gene lists read by software from the paper's tables and supplementary files (Rummagene). Names were converted to human gene symbols, whatever the organism studied; row order is not kept.

Column: JIR2022-8972730.nxml--Gene
Caption: ITGA5, NMI, and NFKBIA and their coefficients were employed to construct the predictive signature (**Table 2**)  Coefficients of the eight target IRRGs from the multivariate Cox regression analysisGNAI3EMP3PCDH7CALCRLTIMP1ITGA5NMINFKBIA
Genes (8): ITGA5, NMI, CALCRL, NFKBIA, EMP3, PCDH7, GNAI3, TIMP1

Column: 8972730.f1.docx-1-Gene
Caption: Supplemental Figure 1: flowchart of the study design. Supplemental Figure 2: functional analysis for 31 differentially expressed inflammatory response-related genes using the WebGestalt database. (A) Gene Ontology (GO) enrichment analysis. GO terms consist of molecular functions (MF), biological processes (BP), and cellular components (CC). (B) Reactome pathway analysis. Supplemental Figure 3: the prognostic analysis of eight target IRRG in the signature using the GEPIA database. (A) GNAI. (B) EMP3. (C) PCDH7. (D) CALCRL. (E) TIMP1. (F) ITGA5. (G) NMI. (H) NFKBIA. Supplemental Figure 4: the oncoprint plot describes the mutations, copy number variations, and structural variant landscape for the eight target IRRGs in glioma. Supplemental Figure 5: prognostic analysis for the IRRG signature in GBM patients in both TCGA and CGGA cohorts. (a) Kaplan–Meier curve for OS prediction in GBM patients in TCGA cohort. (b) The prognostic value of the IRRG signature at 5 years via ROC curve analysis in TCGA cohort. (c) Kaplan–Meier curve for OS prediction for GBM patients in the CGGA cohort. (d) The prognostic value for the IRRG signature at 5 years via ROC curve analysis in the CGGA cohort. Supplemental Figure 6: time-dependent ROC analysis for comparing the six signatures (including the IRRG signature of the present study) in predicting 5-year OS in both TCGA and CGGA databases. Supplemental Figure 7: univariate (a) and multivariate (b) Cox regression analyses of the IRRG signature and clinical factors  Click here for additional data file
Genes (7): NFKBIA, PCDH7, ITGA5, CALCRL, GNAI3, EMP3, NMI
